Paper: PMC13754783 (part 1 of 4)
Source: Rummagene, which extracts columns of genes from supplementary tables. Genes are given as human symbols even where the study used another organism, and not in the table's order.

Column: 41514_2026_388_MOESM3_ESM.xlsx-IPF_IR_8h_vs_IPF_CTL-Unnamed_0
Genes (168): TMEM200B, ADM, NAT14, DHRS3, SLC7A14, SLC40A1, HIBADH, AFMID, DZIP3, CEP112, THSD1, FOXF2, ZNF79, RAB26, PBLD, INMT, VSIR, TBL1X, FLOT1, MSH6, PTX3, RASL11A, TRIAP1, TTLL1, MCCC1, CEBPD, AEN, MAN1C1, DPYSL2, NR2F1, UBE2L6, TBCK, PFN2, PCNA, AXIN2, PRDM6, HTR2B, GBP2, ARL6IP5, TNFRSF10B, VMA12, ARID3A, HOXB3, SSH3, POLH, LYSET, TP53I11, EDA2R, H4C5, ZNF382, PLK3, NDRG3, TSLP, ZNF460, BLOC1S2, IFT74, SRFBP1, BTG2, MARCKS, CFAP20DC, PLEKHA6, ACSF2, PPP1R3C, PLEKHG4, PHKB, PTP4A1, PPM1D, BTN3A3, SLC12A8, TRIM34, TMEM240, ZNF395, MAST4, PARD3B, SLC9A1, SPACA9, LDAF1, PARP9, ABHD14B, AVPI1, RHOBTB3, MXD4, FAXDC2, SPAG16, SECTM1, CDKN1A, AARS2, ITGB8, DDB2, E2F2, AR, UBA7, APOL3, P2RX6, ACOT12, B9D1, MOV10, PDE5A, ACER2, MITF, RIMS4, ZNF202, TP53, CCDC106, TIGAR, HMGB2, ANKRD53, IL16, NFIX, RARB, TMEM100, GRK5, ABCA8, PDCD4, SOX12, VAMP5, FGGY, SHANK2, LYRM9, FAS, UNG, PPARG, NIPSNAP1, RNF24, CC2D2A, SMAD3, HEG1, NAALADL2, SDC3, GBP4, CLCN2, KIF20A, GPRC5A, BTN3A1, SSBP2, GEMIN8, IFT140, KBTBD3, LRRC49, NICN1, EPB41L1, PKDCC, ZNF672, LPAR1, ABCC6, BBS9, BNC2, SYTL2, CCDC170, TBX5, ZNF587B, FDXR, SOCS1, PHLDA3, FAM50B, H1-4, GSTA4, SREBF1, DHRS12, CDK15, PSTPIP2, BCAS3, BTBD10, GDF15, MDM2, SESN1, CEP70, IGF2BP2

Column: 41514_2026_388_MOESM3_ESM.xlsx-IPF_IR_24h_vs_IPF_CTL-Unnamed_0
Genes (469): TEX30, HLX, EEF1AKMT4, KIFC1, MTAP, ARHGAP32, SCX, REEP4, HOMER1, NDUFB3, HIVEP3, RFC4, FAS, RPS27L, TEDC2, GCAT, SH3BP1, PPP1R14C, PEX1, SLC7A5, EPS8L2, CDKN2C, ESCO2, FAM110A, IL16, LMNB2, OSBPL3, SMOX, TSLP, SOCS1, CDC25A, IL33, NIT2, XRCC3, AARS2, CCDC71L, GINS1, MTFP1, KLHDC1, CDKN1A, MRPL33, CCNE2, TSHZ3, RBBP8, KIF22, ZNF473, UBE2T, PRKD3, DACT1, CDCA8, POLD1, SNRNP40, E2F2, FEN1, PRR5L, MKI67, GLIS3, RECQL4, RIBC2, EFR3B, FANCG, TMEM225B, NDUFAB1, NETO2, EZH2, HECTD2, GUCY1B1, MRPS14, TCF3, SPIN4, SCRN3, CDCA5, PLK4, ARL6IP6, DNAJB5, EML2, NCAPH, S1PR3, PAQR6, DPH6, ADAM12, DIRAS3, APOBEC3C, ANP32E, ING1, ADH1B, IL1R1, POLA1, RGCC, TOP3A, FBXO5, CABLES1, MIGA1, SLC1A3, THOC6, TRIB1, MCM4, CYFIP2, FDXR, ST3GAL1, MMD, CEP85, LRRC8C, CBX2, CTXN1, POLE2, CDC6, RASSF1, NCAPH2, ZNF469, GMEB1, SKA1, CDK2, TNFRSF10C, KRTAP4-12, SESN1, CD82, AUTS2, MEX3B, RCE1, ERRFI1, ELOVL5, PTGR2, PTMA, HTR2A, CHAF1B, GEM, TCF7, TMEM201, FANCC, FUT4, CSRP2, BTG2, DNAJC9, ANKRD10, ACER2, LBR, SORBS1, DBF4, SPATA18, RFWD3, THSD1, MDC1, TOB1, EGR3, EXO1, IMPA2, CCNF, PTBP1, FBXO22, SOCS2, HS3ST3B1, GPRIN1, FMNL3, DOK3, LIN9, XPC, SNAPC5, CDC7, PSTPIP2, STOM, CDC45, ADM, SUV39H1, CENPL, MIS18A, OPHN1, ZMAT3, TESK2, PLXNC1, IL18R1, TRIM59, SLFN13, NXT1, FAM111B, GFPT2, HSPA4L, DBF4B, KDM8, NIPAL3, TRMT2B, TLNRD1, MARCKSL1, MAMDC2, MASTL, BICC1, FBXO45, KIF15, APLN, ASCC3, DEPDC1B, E2F8, BORCS8, PRIM1, GINS2, ARL13B, KIF24, USP37, GMNN, TENT4A, PLPP2, MSH2, ORC6, STAG1, AURKB, BRIP1, MXD3, RCC2, ARHGAP33, CENPO, CEP95, EXO5, VEGFA, PAXIP1, RGS3, MCM2, PRX, SH2B3, TONSL, VASH2, EMP2, CDC20, ARID5A, TOM1L1, UBE2S, RAC3, ABHD2, CAMK4, DSN1, PLAAT4, SYTL5, SRRT, CMBL, BCL2L12, JDP2, CTC1, FANCA, CNNM2, EDA2R, SH3PXD2B, UBR7, DGKA, MSC, UHRF1, ATAD2, DCBLD1, BMP6, TRAIP, NEIL3, PDGFRA, HELLS, CENPA, CBFB, SPDL1, STIL, SLC25A4, ANGPTL2, DDB2, GEMIN4, TRAF2, LACTB2, CEP290, FBXL2, CTCF, TP53I3, MEX3D, MCMBP, RAD51, SETMAR, SEC11C, CHAF1A, DTL, POMK, BARD1, SAMD1, EVL, NIPSNAP3A, SCN9A, TIGAR, DNA2, OSBPL6, ATAD5, CAVIN4, SPATA13, CCN4, HMGB2, SLC19A2, RASL12, TGFB3, TLE3, ISG20, TRIM34, ARHGEF40, CTDSPL2, WLS, RGS2, FHL3, VMAC, SIAH2, DHRS1, RSPH3, NRF1, MCM8, LARGE1, RASL11B, ASTN2, ATF4, MBOAT1, SVEP1, TICRR, NKD2, TNC, TCF19, ADAMTS3, SYNC, RFC2, FOSB, MINAR1, SOX4, E2F1, ANO7, H2AX, SOWAHC, SMIM26, AREG, PCDHGA7, DEK, DCLRE1B, RPS6KA3, TNFSF15, MCM3, BUD13, MCM7, PLAT, ZFTA, XIRP1, PLEKHH3, BPGM, CFAP300, HJURP, GAL3ST4, CCDC138, MAP3K4, HAUS8, PTHLH, DNAI4, DNMT1, CHSY3, PSRC1, PAQR4, ITPRIP, SASS6, ZNF492, WEE1, SPSB1, MET, CREB5, SFXN5, RCC1, SH3BP2, TOE1, HPDL, SUV39H2, SLX1B, RELT, POLE, ZNF626, CORO7, WDR76, GGACT, QTMAN, MCM5, TP53INP1, LRFN5, FIG4, RRM2B, CCDC68, PER2, RAD54L, SLBP, HASPIN, TEDC1, POLD3, LMNB1, TMEM100, TMEM200B, KIF11, ZNF879, IL11, ARHGAP19, MCM6, MDM2, FDXACB1, RFC3, AUNIP, HAUS3, DCAF15, ANO1, EGR1, CCDC90B, C2CD2, WDR90, SUGCT, LTA4H, CCDC102B, XRCC2, PLCXD2, EHHADH, ORMDL2, ZSWIM5, ASF1B, DONSON, TMEM192, FBXO48, NCOA5, PLN, ZNF530, RBMX, MYO10, CASP2, CDCA7, FHOD1, CDCA4, DENND6A, LSM11, ORC1, KYAT1, PFKFB4, CDT1, LRRC8B, CADPS2, MAZ, PASK, BCL2L1, TMEM51, USP1, TMPO, PDLIM3, SPATA33, LIPE, ZNF337, JUNB, MAST4, RFX5, TTC12, CISH, TRIM22, RRM2, PKD2, PATJ, STK38L, ZNF367, HIC1, FOS, KCNE4, DUS4L, NASP, FRMD8, NUP85, MYBL2, KIF18B, PELI1, NR2C2AP, MRPL52, CMTM3, TMEM25, LY96, TMEM39B, PTGS2

Column: 41514_2026_388_MOESM3_ESM.xlsx-IPF_IR_48h_vs_IPF_CTL-Unnamed_0
Genes (1900): RUMY1, UCK2, AURKB, GJC1, LSM11, PRPS2, PLAUR, COPG2, BUB1, SUSD4, PRX, TYMS, CACHD1, CCDC51, DZIP1L, GABARAPL2, METTL17, JMY, RPS6KA1, ARMC5, FAAP24, NCK2, CDC20, ADAMTS4, TP53I3, WDR11, SGIP1, SYT7, TCEANC2, ATP5MK, MAML1, HES1, SDCBP2, FBXO22, HIBCH, SMOX, SPATA20, PIGA, AKAP5, PSMD10, MUC12, GALM, PREPL, ARSI, FOXM1, FURIN, RHOBTB3, SLC19A2, RNPS1, ITGA10, ZNF492, SMIM13, UTP25, GLRX, PRSS3, POC1A, FGD1, BCL7A, EDNRA, ACTR3B, BRPF1, SH3D19, UBE2C, IL33, TP53INP1, ZBED4, RASSF1, TICRR, FIG4, DYNC2LI1, ZNF695, NABP1, CPT1B, ZNF674, ZCCHC8, DUS1L, TREM1, SESN1, PCYOX1L, PLK4, ITGA2, FRMPD3, HMGN2, ETS1, FSTL3, WDR62, RNLS, KNTC1, NHSL3, POU6F1, ERG, MPP4, ZNF26, ADCY8, PGAM5, PATJ, CIP2A, EFHC1, MEF2C, B3GNT2, ZNF519, P4HA3, MFHAS1, MARCHF3, DSCC1, INCENP, NOP2, EEF1AKMT4, MND1, MOSPD1, NAGS, KNL1, H1-0, MCM4, AFAP1L1, ASCC3, CGAS, TEDC1, SGK1, LRRC27, PROB1, PTMA, SKIL, SLC25A10, NCOR2, DUSP7, PYGL, RGS3, PBLD, PTK2B, SRSF4, FBXL2, MITF, PKP1, NUP188, CENPW, H3C10, PCNT, IER3, POLR3K, RNF152, IFT140, CAPN15, COL6A3, TGFB1, RELT, NUDT2, HNRNPH2, PIGF, HEG1, SERPINB6, DCBLD1, CHEK1, LY96, PIGV, SCLT1, DNAI3, E2F1, TOP2A, VPS41, CNTF, HEYL, NUP62, RECQL4, IPCEF1, SCX, VRK1, DSN1, PHF19, SF3A2, FAM229B, DDX28, HS3ST3A1, EEA1, ZNF281, ESRRA, CCPG1, PCED1B, KIF23, DBF4, ARPC5L, CIDEB, BPGM, ZNF598, STAT2, NOP16, POLR3GL, SNRNP48, THBD, HAUS5, FHL3, GALNT15, ACTL6A, TUSC1, OSBPL6, LRP12, RTEL1, BMAL2, BMP6, FANCE, WDR90, ARL6IP1, PEX11G, ASPA, TATDN3, CNIH2, NID1, GASK1B, TZMP1, ACBD4, DHRS12, MUC13, AGPAT4, BRIP1, GPAT3, MNS1, IFT80, WDR4, GAS2L1, FEN1, HS3ST3B1, ADAMTS5, RPS6KA4, TIFA, RNF144B, BATF2, CCDC90B, TOMM40, SLC52A1, TET3, DES, EXO5, TFAP4, MICALL1, VAMP5, HPDL, CACNA2D4, GATAD2A, TRIM34, ADAMTS6, PAPSS2, NRF1, PTGS1, LRFN5, EPS8L1, CCDC191, LYAR, FBXO46, TOP3A, CEP85, CYP26B1, AXIN1, ATXN7L2, SH3BP2, THOP1, FAAP100, DECR1, TRIM59, DUSP12, PDF, TUBD1, SPAG5, SULF1, KLF13, BBS4, RNASEH2A, TIGD5, WWC1, MBOAT1, AGO2, WFIKKN1, CTCF, TCF19, CAD, IFI27L2, TM7SF2, HOGA1, MSX1, PLEK2, EMC2, ZWINT, SPC25, TIPE1, MCM3, EGR3, WLS, TRIB3, NCAPD3, ACAD11, MIS18A, DEPDC1B, HMGB2, XPC, CDK2, MARS2, CENPK, SMOC1, ITFG1, CDC14A, CHKA, CERT1, ANKEF1, KIFC3, CDCA2, SGO2, CEMIP2, PMAIP1, VASP, DNM3, ZYX, CCDC77, LSM2, EPS8L2, SOCS2, MCM8, ZNF724, RTN2, CENPQ, NDUFAB1, SLFN13, PTHLH, CTU2, DENND2D, MCM7, SMC4, BORA, RBM43, MFSD1, ING2, CENPI, REV3L, ADCY3, CLSPN, TMEM68, ANGEL1, PFKM, PLK1, PLEKHO2, TRAIP, LRP8, XPO5, CHAF1A, NOP56, ADAMTS3, GMPR2, ZNF367, CCNF, POP7, ZNF681, HEBP1, PARP2, YWHAH, FBXO48, SAMD1, SUV39H1, SKA1, SRRT, RHOB, MED22, PGBD1, AGPAT5, PITPNM1, LRRC45, MCRIP1, IFNE, AMZ2, ORC6, MUS81, ZNF425, DNMT1, AARS2, TEDC2, CCNB1, ATP10A, GPRC5A, STX1A, C2CD2, FDXR, KIF22, NETO2, CHST11, ERRFI1, RSKR, CDT1, TCF3, CDC45, PPRC1, NR4A1, POLQ, PGPEP1, ZFTA, SLC1A4, ARID4A, MAP4K3, DUS4L-BCAP29, STRN4, CARMIL2, AK3, FAM89B, FOSB, ZNF213, ZNF678, MINDY1, SNRNP40, SHLD3, ATP6V1E1, GCLC, LYPLAL1, CCDC148, CLUH, IFIT2, KLHDC1, LIPE, APOBEC3C, DAPK3, SMIM26, H2AC20, SPDL1, EEIG1, MCC, MICAL2, ZNF90, PCDH1, TMEM192, STC1, PSTPIP2, AP5B1, BMF, MYBL2, RPL22L1, OAZ2, PCSK1, TENT4A, SFI1, TCF7, ACSS2, FOXC1, PDCD4, EML3, ANKRD54, E2F8, CHST2, NDRG3, RFC2, PGP, DDX11, OPRL1, AKAP7, SIAH2, GMIP, SNAP25, DNAJC9, LIMD2, FAM111B, ABCA13, TRIP13, CNNM2, LRFN4, REXO1, SERPINE1, NUP160, FANCA, HNRNPR, RAD9A, SMTN, TTK, ZMAT2, MCM9, DUS3L, OIP5, MANSC1, BCL2A1, ZNF100, TMEM25, HCFC1, BLVRB, DPF1, TSPAN31, CCN2, QRICH2, NXT1, GRWD1, LCA5, ANO1, EML1, FJX1, CDC42EP1, GLYCTK, PAQR4, CKAP2L, KIF11, BNIP3L, MIS12, PRDM16, MYB, TMEM201, MTURN, SERPINB8, DHX34, SPICE1, PLCXD1, MROH8, FAM241A, EIF2D, BBS2, LBR, MFSD2A, DSEL, DTD2, CEP78, MAZ, COX7A2, CDCA7L, ITGA5, COA5, ANLN, TXNRD1, PRC1, RDH5, MAK16, SYTL4, FMNL3, ZFP69B, TOM1L1, PCLAF, MCCC1, DDR2, CPEB4, KCTD15, DEPDC1, NCALD, POGLUT2, ZNF469, CREBRF, NXN, FKBP3, PPAT, CRH, CDCA8, ACAT1, ANP32E, STAT1, ACOX2, NPHP4, GNB3, GAL3ST4, ZNF429, GMNN, RCBTB2, BBS9, NRAS, ZNF626, NIT1, UGCG, CALCOCO1, ANXA10, SPRYD3, SLC45A1, NDUFS4, SLC12A8, SLC26A4, PTPDC1, JRK, MAD2L2, TRIM22, PLEKHG1, CRHBP, RMI2, PDXP, PRR13, ING1, DOCK10, USP13, GIPC3, MARCHF2, MTA3, TRAPPC1, ADIRF, GEN1, SDHAF4, PLPPR3, LARGE1, TSEN54, ZNF630, TIMELESS, IFFO2, CDCA4, MYO9B, PIERCE1, ADRA1D, DLX2, HAUS7, POLG, MOV10, RUNX1, SLC12A2, DDX21, PPP1R14B, UNC5B, ZNF473, RARA, EME1, ESAM, NIPAL1, MYO19, ACER2, CFP, ELMO3, DENND6A, CCDC18, SAPCD2, DACT1, KCNG1, ADAM19, TNS1, SSRP1, CKS2, F8, UPP1, CD274, TLE3, ZNF486, ESPL1, THBS1, TMCC2, ISCU, COX7B, S100A10, ST3GAL2, MT1G, BDH2, GAS2L3, MAML3, BARD1, ARID3B, FAM227B, BTG2, CNTRL, ANKRD44, ELN, NDUFB3, CAPS, NUF2, RGL1, IL4R, TMEM263, IL36R, INHBE, CPAP, LMNB1, GLIS3, AUP1, PDIK1L, PEX1, PSD3, NCOA5, KLF10, CYFIP2, NICN1, CDC25A, SLC25A27, MAMDC2, NUDT18, KBTBD8, KIF14, SEMA7A, HIVEP2, IRAG1, ENTPD4, SPRY2, PIMREG, GSTCD, LRR1, ARG2, KIF24, NUP107, ZNF823, DCLRE1B, ZNF596, DRAM1, RGS16, TRAM1, ME1, ECSIT, GSTZ1, RRP7A, CCNG1, CSTF2, F2RL3, USP37, SIVA1, COL5A3, MED20, MIS18BP1, RRM2B, AIG1, PKMYT1, ZKSCAN1, CYB561A3, NATD1, EPOP, PARP10, FANCG, SGPL1, SLC44A2, MELK, CES4A, FKBP1B, STIL, BCAR3, DYNC2I2, ANGPTL6, SETDB2, RFC4, KIAA0040, NSD2, TONSL, PCGF6, PHYH, APOBEC3B, DDX51, TDG, RAD51AP1, ANO8, PER2, CYTH2, FAM111A, RPL39L, CYP2U1, CBX2, SERINC1, CABLES2, HOMER2, AURKA, UCN2, KCNJ15, SAMD9L, ENTPD5, CSRNP1, CNOT9, KCNAB3, DEPTOR, SUGCT, KIF20B, HOMER1, VPS13C, OSBPL3, QDPR, SYT11, ALG10, NASP, CCNA2, KIF6, NXPE3, APOL2, PTGR2, PROSER3, JARID2, CEP152, SNAPC2, RAB29, HES4, ALDH16A1, POP1, ANGPTL4, PER1, CEP128, KLF2, CENPF, FAM162A, ZNF396, MCMBP, PLEKHJ1, CEBPG, CD82, RSPH3, GTF2H5, WDFY2, NCAPH2, DTL, ZNRF3, NECTIN1, SLC25A13, DOT1L, CENPU, HINT3, CSRP2, AREG, PASK, NPPB, PPP1R3C, CHAC1, IL21R, TRIM69, POLD3, STOM, TPGS1, ASTN2, MED30, RAB31, FMO4, IL11, RANBP1, SERPINB1, KLF6, CCDC9B, NADSYN1, SLC9A7, MTF2, SACS, MCM2, RAD54B, TRAF2, GMPPB, KPNA2, RDH10, IL24, SH3BP5L, EMP2, AOX1, POMK, VEGFA, NPIPB5, IP6K3, HELLS, VSIR, GPRIN1, RNF168, CBLN3, SELENOW, AMIGO2, TOR4A, COL27A1, TTC12, SS18L1, PLEKHG4B, PPP1R15A, RGS9, ZNF180, HAS2, NDUFA3, ABHD3, FANCD2, POLE2, KRTAP4-12, SPACA6, FBXO44, SLC2A9, SLF1, BIRC5, KLHDC9, SLC5A6, DIRAS3, ZNF730, SST, CCDC136, CBLN2, ZNF33B, FZD1, DHX58, CAVIN2, ST13, CEP72, NRM, CDC7, MORN4, GEMIN8, GSTA4, SLC1A3, SFMBT1, TBCCD1, KLLN, PRELID2, UBE2T, MOCS2, OBI1, MYADM, ZNF530, FAM193B, TAF5, LTA4H, GRK6, CCBE1, ARHGAP19, MPP3, KIF5A, SACK1G, DMAC2L, IDNK, PDLIM7, ARHGAP31, HIBADH, PPP1R7, TRABD, LRRC8C, ATAD3B, DTYMK, PLXNB3, DGKH, MCM10, FOXP4, XDH, COL4A1, RAPGEF6, CHSY1, RPA1, SOX11, LRWD1, SDSL, SYT16, FAXC, CHAF1B, VPS39, NEIL3, TIMP3, CMC2, BRME1, EFNB1, SHMT2, TRANK1, NR2C2AP, TNFRSF10B, ZMAT3, MGARP, SLC37A2, ZBTB17, GCSAM, ITPRIP, OTUD3, PTTG1, SLC29A1, FCRLA, XRCC3, RMDN1, SMC6, CSGALNACT2, NT5DC1, ACCS, EXOC6B, KIFC1, GEMIN4, ATAD2, SH2D4A, SPATA18, NDOR1, ATP5PD, ESCO2, FANCB, THSD1, DBF4B, TMEM242, GFPT2, ATOSA, HSDL2, ARMCX2, TSPAN2, GPR3, UBE2S, PMEL, ORMDL2, XIRP1, H2AC6, TCAIM, SCG2, FTSJ1, SSH3, SHCBP1, MSI2, MTFR2, KIF18B, XKR5, TM4SF1, CDH2, FSCN1, TCEAL1, JUNB, TCEAL4, LIN54, ABCA12, ZNF436, GOLGB1, HYLS1, SMIM14, POLA2, NUSAP1, SLC52A2, PUS7, FERMT2, SCARF2, CFAP69, SLC25A23, ARID5A, ZNF92, PFN2, CAMKK1, COL6A2, NDUFA1, RCAN1, MAPKAPK2, IFT43, TNFSF15, PPIH, HAUS8, PCYOX1, PHETA1, ARL6IP5, ZYG11A, IQGAP3, SPAG16, CCNE2, NFKB2, RNF141, METTL13, CYP27B1, OLFML2B, OLFM2, ATAD5, HSPA4L, SH2D2A, PECR, POLE3, CLDN14, CHSY3, CDH4, FBXL6, RASSF8, ERN1, TMEM14C, RUMY4, CBX5, CXXC1, DCAF8, GALNT11, SYNE2, PLCD4, MR1, KLHL23, BCL2L2, SNCAIP, DLGAP5, RADX, ZIK1, DOK3, CDKN2C, IFIT1, ITPKA, TTLL4, SMC1A, SP110, BATF3, TSHZ3, HEY1, CCIN, SEPHS1, SRSF12, AAMDC, ZNF496, MSN, ETV4, CFAP20DC, DHX37, CENPN, PRDM1, TACC2, BOP1, CHST3, TPX2, SPRY4, EFR3B, SLC19A1, UQCRB, CASP1, ANXA4, NCAPH, S1PR5, AP4S1, B3GLCT, H3C6, SPRYD4, SLC24A1, PHLDB1, NTPCR, RNF138, CTXN1, CDC6, RPL36A-HNRNPH2, SEMA4C, BEND3, CPNE3, EML5, LRRC8B, TBCK, MINAR1, RFLNB, TMEM42, SENP1, CKS1B, GPX1, LMNB2, RNF220, SPG11, ARHGAP32, SHPK, COL16A1, SCP2, CASP2, LIMS1, KCND3, WEE1, TPBG, LRATD2, MMP10, SH3BP1, TDP1, TEX30, DNASE1L1, ZNF618, STK38L, DCLK2, EFCAB7, MCM5, DCAF15, CCDC71L, IFRD2, C2CD4A, HSD17B6, HMGB3, ARMC9, CORO7, STARD5, ZNF257, HNRNPAB, PPP1R18, MDC1, USP1, NPR3, TFPI2, CENPO, KBTBD2, PRR11, KNSTRN, IFT20, NOC4L, CEBPZOS, GTSE1, NSMCE4A, SEC14L2, ABHD11, CDKN1A, HIRIP3, REEP2, BABAM2, MTG1, PLEKHG2, FAM110A, FGFR3, MRPL33, MDM2, NCAPG2, PRR14, CDC42EP2, SLC35F2, EXOSC2, NDUFA5, CAV1, ARMCX3, RGS11, ARHGAP33, PARP3, FBXO45, ATF4, PLEKHH3, EIF3F, KIF2C, EGR1, GNPTAB, CLIP4, TNFRSF12A, CENPE, UBE2H, PCCB, MCM6, PPP1R14C, ETV6, SLX1B, CATSPERQ, HES6, PROSER1, TMSB15A, SLC36A1, TRIM5, CIT, SCML2, SORBS1, DENND2C, PYROXD2, TM7SF3, CENPH, TRMU, FBXW7, ASF1B, ALCAM, GNPNAT1, ASAP3, RCC1, ZNF273, CCHCR1, MRTO4, SHROOM3, CBFB, GGCT, RRM2, ANXA9, ZNF93, CPA4, LACTB2, CAMK4, KDM7A, SMAGP, SEMA4G, RAD21, ERF, HTRA3, CISH, CDK1, MBNL2, FKBP5, ACOX1, SPIN4, NBR1, TRA2B, TMEM126B, CAVIN4, ZNF124, SMAD7, BIRC2, NUP85, ANAPC16, LRRC59, B3GALT1, PITPNC1, TIPIN, BUD13, FOSL1, SNX30, SH2B3, CLDN4, RGN, TNC, NFU1, DIAPH3, NIPAL3, COX7C, ECT2, H2AZ1, DNA2, MAP1S, SERHL2, RAPGEFL1, CNNM4, SPOCD1, PIGB, SQOR, PNPLA4, TRMT61A, GINS1, KLC2, CENPA, GINS2, PRIM1, HMGCL, DVL1, HASPIN, FANCM, CMBL, GPSM1, DOCK7, USP31, MMS22L, DUSP2, ACOT13, PAXIP1, GPSM2, APEX2, IGFLR1, LYL1, RTKN2, TTLL12, ITPRIPL1, ETV7, IL18R1, PRRG1, PRR5L, MTHFD2, GPR137C, ZNF337, SMARCD1, S100A16, EAPP, TEAD4, FEM1B, INHBA, TRIAP1, EIF4EBP1, AMIGO1, FANCC, FYCO1, TACC3, ZCRB1, MYC, TEAD2, CDK5R1, CES2, SPSB1, GNB1L, LIG1, SLC35E4, AGAP3, SRSF7, IFIT3, CCDC86, WTIP, DONSON, ALDH3B1, CMTM7, RACGAP1, DSE, PARP9, TOMM34, F12, SLBP, ADTRP, CES3, TCP11L2, MAPRE3, ZMYND19, ST3GAL1, PSD4, SASS6, PDSS1, PLXNA2, SGF29, PAGR1, GDF5, WDR18, TCOF1, CCNDBP1, ZNF672, NYNRIN, SYN1, UHRF1, SLCO4A1, SFXN5, CDC25C, GALNT5, AFG2A, EIF4A2, DHRS3, KHDRBS3, EGR2, SLC38A12, PHLPP2, AUTS2, GM2A, TROAP, DGKI, APOL3, CABYR, ZSCAN30, DUS4L, SMC2, TELO2, SGO1, WDR76, NUP35, KCTD5, MARCKSL1, PARP1, PSRC1, CHRNA5, NFKBID, CCSAP, PIGW, EGR4, TMEM39B, GSN, SLC3A2, SLC16A4, RAD18, SH3PXD2A, KIF15, RAP1GAP2, DPM2, ING4, DGKA, FHOD1, SP100, EHHADH, SKA3, KLHL21, ATRIP, AP3S2, AADAC, RASD2, SLFNL1, SUV39H2, NCAPD2, CKAP2, RBL1, FZD8, IQCC, PTPRE, NUP155, CD46, PEX19, FBL, MRPS14, TBC1D19, H4C15, CHMP4A, MMP1, YEATS4, ERFE, ABTB3, DOCK2, SEC22B, MALT1, FBXO15, ZNF511, HOXA1, LITAF, PHKB, CHADL, SPATA2L, CYB5A, ZNF267, POLR2L, CYRIA, IFRD1, NEDD1, PKD2, ARL10, QSER1, E2F2, COL7A1, TM2D1, ELK3, PDLIM5, CTDSP1, BLNK, PFAS, LYRM9, EXOC4, GLI2, HBEGF, METTL1, RRP1, MMUT, HROB, AGBL5, CCDC34, TK1, CCDC15, SLC6A9, WDHD1, SPHK1, TCEAL7, RFX8, RRM1, REEP4, ZNF711, GTPBP3, PNP, MIMS2, FABP5, RFC3, KIF4A, HACD4, RCC2, AP1S3, NEMP2, ARL13B, KIT, NPPC, RPGR, CRYZL1, NKX3-1, MMP14, PLEKHO1, VWCE, CDCA7, RHEBL1, SPATA33, HSD17B4, RFWD3, RNF227, EXOSC9, RTL10, RIGI, H2AX, HAT1, APLN, TTC9, GBA1, TMEM268, MRAS, CCDC61, EDA2R, PWP2, EZH2, CA9, NIPSNAP3A, THOC6, TCEA3, WASHC3, C2CD2L, GINS3, NDC80, MOSMO, TAGLN3, ZNF764, MAPK8, PLAT, POLR1G, LYPD3, MKI67, PFKFB3, TMED8, SLCO5A1, ANO7, CXCL12, MTAP, ARHGAP11A, SOWAHC, CCDC138, PSMG3, NEURL1B, SNAPC5, RAD54L, DKC1, MSC, DDB2, PAQR9, DCK, SYTL5, PRPF4, KAZALD1, NSUN5, MEX3D, ACD, MRPS33, ADCK5, RNF170, ERCC1, CBX7, ALDH6A1, ETFRF1, NEK2, KLHL25, ODF2, WRAP53, SCN9A, SRD5A1, WWC3, TOB1, RUMY2, MAD2L1, CNTROB, KIAA1755, SACK1D, H1-10, DPH2, NUP205, CDR2L, NUDT7, RCE1, SLC38A5, F2RL1, VASN, ANXA1, PLCB3, H1-2, RFTN1, IL33R, KLF7, CENPM, LACTB, TUBGCP3, CMTM3, CLCF1, APBA1, MIIP, DYRK2, TNFRSF10C, PHGDH, TCTA, SLC7A5, TRAF5, FAXDC2, SLC2A11, PAK4, CPNE2, DENND4B, MYO10, RPS27L, BRI3BP, NOX4, TNIP3, POLR1E, ZDHHC13, LRRC8A, PPAN, DDX39A, ANKRD33B, AASDH, ANKRA2, RDH8, CTF1, ABCB1, ETFBKMT, ANGPTL1, NEMP1, NRGN, TYMP, NPIPB4, MSH2, TCF4, ATP1B1, ARHGEF40, LRRFIP1, CCDC57, DDIAS, MAFG, SLC1A7, FRMD8, TMSB15B, ANKH, AGL, NPAS2, CDNF, PBK, HOMER3, GFM2, GPATCH4, GMEB1, NDUFB5, MXD3, ADAM12, ISG20, MREG, BCKDHB, SIRT5, KIF18A, PARPBP, CHTF18, CTPS1, H3-3B, GTF2H4, GTPBP2, SERINC5, PLXNB1, COPZ2, BUB1B, ZNF528, TCAF1, RBBP8, HJURP, CDKN2D, CENPL, PTGS2, NUP58, SAMD11, CEP295NL, ANKLE2, LIN9, ZNF233, ZNF215, TGFB1I1, VAMP4, TMEM169, CCNB2, MTBP, CEP135, PSMC3IP, FBXO43, MTFP1, SLX1A, TOPBP1, EIF1AD, BCL2L12, RFX5, ASPM, FANCI, XRCC1, BRCA2, SLC66A3, PPARD, PTBP1, NAB2, BLM, CASP10, NMB, CORO2B, MT1F, ACADSB, RASA2, KIAA0319L, ARSD, SYNJ2BP, RFC5, DUSP1, ACAN, HIVEP3, POLA1, DEK, MSANTD2, ERCC6L, SPEF2, SMCO4, CFAP300, FERMT1, POLE, ZNF658, NCAPG, CDCA5, FAM161A, CEP55, ISG20L2, H2BC5, SCRN3, HGH1, POMC, ATAD3A, CASK, PELI1, CYSRT1, ADAMTSL4, UQCRC2, EXOSC8, FGGY, CREB3L2, UBE2L6, HMGB1, COL6A1, OMA1, ATP6V1G2, CTDSPL2, JMJD6, HHIP, IFTAP, BRCA1, NDC1, APH1B, DGKZ, HFE, THAP10, UBR7, FOS, CENPP, REXO2, ATP6V0A2, COX14, EGF, CORO1A, THYN1, NIPSNAP1, POLD1, PER3, TCEAL3, LAMA4, WBP2, NDUFB1, PLN, DMC1, ORC1, RAD51, TIGAR, HYOU1, RIDA, ZWILCH, RRP9, CDCA3, IER2, HDAC7, PTPN12, SLC7A1, CSF1R, ZNF184, PURB, PPP1R13L, PARD3B, GINS4, NUDT8, XRCC2, MYO7B, ZDBF2, FOXC2, BTBD8, FBXO5, NOS1AP, EPG5, CREBL2, FAM13C, PIDD1, PDLIM3, LDLRAD3, TRIB1, CDK14, ACYP2, CRY1, ADAMTS13, ZNF714, CROT, PMEPA1, RIBC2, SYNC, TMPO, MFSD12, SYNJ2, TOE1, FAM149B1, PGM2L1, KLHL17, PKN3, CERK, AUNIP, ZNF551, GADD45B, SPACA9, MSH5, CBLB, TMLHE, SPC24, FUT4, ADHFE1, MAP3K4, HAUS3, SH3PXD2B, TLNRD1, DHFR, RUMY3, ACTC1, IL27RA, CLN6, YRDC, ZBTB9, GSTK1, MASTL, CCDC150, ARL6IP6, SLC25A25, PPP2R3B, SLC22A3, AK1, SPINDOC, GAL, EIF4B, RASGRP3, KLHL42, GDF15, ACTG1, EML2, BBS10, HMMR, NDUFC1, PDE5A, SNRPB, ARHGAP39, ZGRF1, SRF, PCBD1, DHRS1, PIGP, SMIM30, ESM1, PRMT6, ATP6V0B, RNF126, NFYA, DNAJB5, MFAP2, TMEM87A, FIGNL1, DGKD, EPHB1, IDH1, GEM, GPATCH11, EXO1, CCDC80, RMI1, ARHGEF39, INKA2, TMEM106B, GYG1, TWNK, TSC22D3, PILRB, FUS, PPP1R15B

Column: 41514_2026_388_MOESM3_ESM.xlsx-HEALTHY_IR_8h_vs_HEALTHY_CTL-Unnamed_0
Genes (560): KLHL13, DOHH, CDC20, ACSS3, ZGLP1, FLOT1, RPS6KA2, LYSET, CKAP2, COPG2, RHOBTB3, VWA5A, SLC40A1, LRRC8D, TTC39B, ALDH6A1, SHANK2, ARL6IP1, SEMA4B, SSBP2, HLTF, ABCA6, TMEM100, RBL2, PTGIS, GSTA4, DZIP3, LBR, INKA2, HS6ST1, XPC, POLH, PPM1D, DBP, MCTP2, UNG, IFT70A, SACK1D, TMEM116, SREBF1, CDC42EP4, LRIG1, VPS37B, FAM13A, FAM114A1, SSX2IP, EYA4, BAHCC1, ZNF692, CNOT6L, PNRC1, RTN4R, BBS9, TMT1A, IRS2, CDKN1B, TMEM231, HR, OSBPL3, LCORL, ACOX2, FAM171B, CYP2S1, SMAD1, G2E3, PIK3IP1, STON1, RNASE4, SIK2, HACD4, CA9, ATXN1, SLC25A23, FAS, TRIM34, PPP1R3G, HNMT, TNS2, SLC4A11, GDNF, EXOC4, PCDHGA7, SMARCA1, VWCE, LIPE, PDK4, PTGFR, RAD21, RNF24, DTX4, TNFRSF10C, FAM229B, ARHGAP6, ACO1, DPYD, SNTB2, RRM2B, CFAP20DC, TFDP2, BNC2, SSH3, HILPDA, ARB2A, RHOU, PDK1, GNG2, JPH3, CENPA, OSBPL5, CEBPD, ZNF382, THSD1, ZNF395, GBGT1, GDF15, B9D1, HIBADH, GHR, KCNE3, CDCA3, ARVCF, HEG1, RRP12, BNIP3, FNBP1, CEP112, STXBP6, SYNPO, SATB1, E2F2, SYT11, TRAF4, JMJD4, LIFR, PIDD1, SH3D19, DPYSL2, PHF21A, TRAFD1, ZNF843, LZTFL1, PDCD4, SKP1, COBLL1, PHLDB3, SEPTIN1, DBF4, ASTN2, ADD3, TRIAP1, ZBED3, SIX1, FMO2, APBB3, NIPSNAP1, ZHX2, TCF7L2, AARS2, DZIP1, DYRK3, SESN1, FBXL6, TTC28, BRD8, AEN, DIPK1A, ETV5, ZNF608, BTBD10, IKZF4, PCDH18, HSPA4L, PELI2, TUBA1A, CDC14B, NRP1, ANO4, RSPO2, SCRIB, TXLNB, EHF, ADAMTS15, PLXNB2, CEP44, MAMDC4, EXOSC4, NR4A2, JAG1, ZNF562, RRS1, COL24A1, EDA2R, RRP9, LPAR6, PPL, FAM20C, GPRC5A, GALM, NCAPD2, TNFSF10, LRRTM2, TOP1, AFG1L, ABCA1, EPHA2, SOX12, SAMD5, AK4, DDB2, ACSF2, ERMAP, CTDSP2, PRDM6, ANP32A, HBP1, BABAM2, CCDC148, BCL3, MITF, KCTD12, IGF2BP2, NDUFAF6, BORA, ANG, PDGFC, OSTN, MXD3, TRPA1, PIF1, PCNA, SMAD3, BTN3A2, RNF207, MSH6, ABCC1, SLITRK6, DDIT4, TNFRSF1A, PPARGC1A, ELOVL4, STAG1, BDKRB2, PXK, ZNF672, SPATA6, PAPLN, SLC67A2, TSGA10, KRT17, MLLT3, SESN3, NR2F1, WEE1, CALCRL, FHL1, TBC1D8B, PTCH1, ZCCHC24, FBXO36, RASL12, ZNF337, RARB, BRD3, SLC60A2, MYLIP, AZI2, FMO5, DNAH5, BBC3, AKR1C3, GAS1, PHLDA3, SBF2, GEMIN8, KIF20A, NKD2, CDC25B, NSUN5, PSTPIP2, KLF9, FBXO22, RNLS, HOXA5, IL1R1, FBXO32, LAMB1, PLEKHA6, FYCO1, NAALADL2, PHKB, P4HA1, IQSEC2, ERVK3-1, TOX2, GPSM2, BCL9, TP53INP1, NR1D2, MTMR11, TRAPPC9, BBX, SLC16A4, PDE7B, TCF21, BTN3A3, TNFRSF19, SOCS1, TMOD1, HSD17B11, IER5, ZEB2, KIF18A, BCAS3, PHF19, SYTL2, ZNF28, ZNF467, PTP4A1, AURKA, PLCXD2, IFI16, HDHD3, AVPI1, BCL2L1, CNTNAP1, PLD1, PDE3B, TBCK, PLK3, FIBIN, CARHSP1, PSD3, CEND1, TP53, PER3, PARP4, PTGES, ANKRA2, GBP2, ATP8B3, EFHC2, TMEM51, PRRT1, MTURN, FICD, TCP11L2, TMEM200B, MXD4, RNF19B, TMCO4, STOM, DDR2, ROR2, RUSC2, SLC12A4, CALM3, CEP70, SLC48A1, ZMYM3, ABI2, CDKN1A, DENND4A, GLT8D2, ATG16L2, LTB4R2, SIN3A, PLEKHG4, PDE4D, TNFRSF10B, VSIR, TENM4, ETV1, PIM1, ARID3A, VPS33B, BHLHA15, NFKBIE, PLK1, ATP6V1G2, NFE2L2, PRTFDC1, TBX5, MAPK3, CPLANE2, COL4A5, MARF1, CDK15, ATF7IP, CABCOCO1, RCOR2, ARHGEF6, NHSL2, DOCK11, CPM, TCAF1, SPTBN1, FAXDC2, MAST4, ABHD14B, CEP97, ADH1B, PAPSS2, GREB1, ELF2, NR1H3, ZNF521, MAP2K6, ZFPM1, EPS8L2, HRH1, TCF12, ABCA8, SLC12A8, RFX5, BNIP3L, PSRC1, ZNF79, FDXR, AFMID, TIGAR, EGLN1, H4C5, MAML3, ZNF503, ZEB1, ANK2, CAPN5, LCAT, ZNF596, HMGB2, LMNB1, CC2D2A, THUMPD2, ARL6IP5, CA5B, TMEM131L, MAP3K5, CIART, GRK5, CDON, VEPH1, PDGFRA, MARCKS, C5, ITGB8, RIMS4, KAT6B, TRIM59, MDM2, GADD45A, TMEM140, ALDH3A2, VMA12, FBXL7, ATXN3, MXI1, TLN2, ATP8B4, NDRG3, CCNB1, SLC7A14, CHEK2, TLE3, TNFRSF10A, TRIM3, RABGAP1L, PKDCC, CAT, PPFIA4, CCNG2, AR, LPAR1, NIM1K, H2AX, STAR, IL16, FOXF2, NOPCHAP1, NOP2, HGF, ADAMTS19, APOL1, HFE, MUSK, LNP1, SIX4, SPRY1, MRPL39, FBXL20, AMOT, SLC36A1, PARD3B, FAM117B, NDE1, DLG3, MRM1, SLC2A10, MED12L, NFATC4, HLA-DMB, AP1S3, PDE5A, CES3, NFIX, TK2, TRIM21, TBL1X, ARHGAP28, MMD, PPP1R3C, CLCN2, TBC1D19, PTPRS, RAB27A, SPACA9, NAAA, TXNIP, LXN, ARHGAP20, MEIS1, RPGRIP1L, RASL11A, DPYSL3, PDK2, TBC1D5, TSHZ1, APOL6, BLOC1S2, ST3GAL5, ALDOC, ADAM11, AP2B1, ZGPAT, IFT140, IFT81, SLC9A9, BTN3A1, SERTAD1, LRRK2, FOCAD, SGO2, BTG2, P2RY1, SLC9A1, TMEM39B, FZD7, FGF10, TRMT1, TRIM22, RDH10, FAT2, ACER2, LRRC49, LTB4R, CNKSR3, SELENBP1, MAGED1, TP53I11, TCAF2, ADCK5
